Paper: PMC4982114 (part 1 of 3)
Gene lists read by software from the paper's tables and supplementary files (Rummagene). Names were converted to human gene symbols, whatever the organism studied; row order is not kept.

Column: 12885_2016_2597_MOESM11_ESM.xlsx-Table_S12A-Unnamed_1
Genes (867): AAGAB, ABAT, ABCC9, ABHD4, ABI2, ABRA, ABTB1, ACAT1, ACER3, ACOT7, ACSS2, ACSS3, ACTC1, ACY3, ADAM12, ADAM22, ADAM33, ADAMTS10, ADAMTS4, ADCY2, ADCYAP1R1, ADGRA1, ADGRB3, ADGRG2, ADGRV1, ADH7, ADIPOQ, ADORA2A, AGBL5, AGO4, AGPAT2, AGT, AIG1, AK8, AKAP1, ALAD, ALAS1, ALAS2, ALDH1L2, ALG13, ALG8, ALKBH8, ALOX5, ALX4, ANAPC1, ANG, ANKRD13D, ANKRD35, ANKRD37, ANKRD55, ANXA1, ANXA4, APEX1, AR, AREG, ARHGAP6, ARHGEF17, ARHGEF37, ARRDC1, ASB14, ASCL4, ASH2L, ASPA, ASTN2, ATP10A, ATP1B1, ATP23, ATP5F1A, ATP6AP2, ATP8A1, ATRX, ATXN7L1, AURKA, B9D1, BARD1, BBX, BCAT2, BCHE, BCL6B, BCO2, BDH2, BDKRB2, BIK, BLVRA, BLVRB, BMAL1, BMP5, BNC1, BRCA1, BRI3, BRIP1, BTBD17, BTBD2, C1QTNF12, C1QTNF7, C2CD2, C6, CABLES1, CACNG6, CAMK4, CASP8AP2, CASQ2, CASZ1, CAVIN4, CBX2, CCDC152, CCDC18, CCDC24, CCDC40, CCL24, CCNB1, CCND3, CCNF, CCT4, CD2, CDC25A, CDC25C, CDCA2, CDH5, CDK1, CDK2, CDSN, CEBPB, CENPE, CENPF, CEP112, CFI, CH25H, CHADL, CHCHD6, CHGA, CHIT1, CHODL, CHRNA1, CIAO2B, CIDEC, CISD3, CITED2, CKAP2L, CKAP5, CKS2, CLCN1, CLCN5, CLCN7, CLDN1, CLDN5, CLEC1A, CLN3, CLN8, CLNS1A, CLSTN1, CLU, CMTR2, CNKSR1, COBL, COL12A1, COL17A1, COL5A3, COLQ, COPS3, COPZ2, COQ7, CPOX, CPSF1, CPSF6, CRAT, CRELD2, CRLF1, CRYBA4, CRYBG2, CRYL1, CSMD3, CSRP1, CTPS1, CTTNBP2, CXCL13, CYB561D1, CYB5A, CYP2E1, CYSLTR2, CYTL1, CYYR1, DAGLA, DARS1, DCAF13, DCBLD1, DCC, DCSTAMP, DDAH2, DDX18, DDX21, DEGS2, DENND2B, DENND4B, DERA, DHX15, DISC1, DLG5, DLGAP4, DLK1, DMWD, DNAH2, DNAJC19, DNAJC22, DNAJC6, DOCK3, DPH2, DPPA4, DPY30, DQX1, DSN1, DTL, DTNBP1, DTWD2, DUOX2, DUSP16, DUSP23, EBAG9, ECHDC2, EDARADD, EDNRB, EEFSEC, EFNA4, EFTUD2, EGFL6, EGR2, EIF5A2, ELP1, EMD, EMP1, EN1, ENC1, ENO1, ENO2, ENTREP1, EPN2, ERBB3, EREG, ERG, ESPL1, ESPNL, ESR1, ETAA1, ETV3, EXO1, EXOSC4, FABP5, FAM110D, FAM117A, FAM124A, FAM131A, FAM131B, FAM167A, FAM171B, FANCA, FANCM, FBRSL1, FBXL2, FBXL7, FBXO27, FBXO48, FBXO5, FBXW10, FCRL6, FCRLB, FEN1, FGF13, FGF14, FGF9, FHIP1A, FKBP1A, FLT3, FLT4, FMN2, FNDC3A, FOSB, FOXA1, FURIN, FZD3, FZD4, GABARAP, GABRA3, GAD1, GALNT12, GALNT18, GALNT5, GALNT9, GAPT, GAREM1, GBP5, GDNF, GEMIN4, GEMIN6, GFM1, GGT7, GLDC, GMPS, GNG11, GNG7, GPD2, GPIHBP1, GPR141, GPR155, GPR171, GPR88, GREM1, GRIA1, GRIK2, GRIK5, GRIP2, GSPT2, GSTA4, GSTM5, GSTZ1, GTF3A, GTSE1, H2AC6, H4C8, HAS3, HAUS4, HAUS5, HCAR1, HCAR2, HCCS, HDAC11, HDAC6, HDDC2, HEATR1, HECTD2, HELQ, HELZ, HEXA, HEY1, HIP1R, HJURP, HLF, HMGCS2, HMGXB4, HMMR, HNMT, HNRNPH1, HOXA1, HOXB7, HOXB9, HOXD9, HP, HRCT1, HRH2, HS3ST1, HSF4, HSPB1, HTR7, HUS1, HUWE1, IARS1, ID1, ID4, IFNGR1, IFRD2, IGF2BP2, IGSF10, IL10, IL12B, IL12RB2, IL13RA1, IL18R1, IL18RAP, INAFM1, INHBA, INPP5J, INPP5K, INTS7, IP6K3, IRX1, IRX3, ITFG2, ITGA1, ITGA5, ITGAD, ITGB3BP, IYD, JAG2, JMJD6, JUP, KANK4, KAT2A, KBTBD12, KCNA2, KCNK3, KCNN3, KCNN4, KCNQ4, KCTD11, KDM5C, KIF18A, KIF23, KIF24, KIF2C, KIFC1, KLC3, KLC4, KLF11, KLHL15, KLHL38, KPNA2, KRT16, KRT80, LAMA1, LAMA3, LARP1, LAS1L, LAX1, LCN2, LEP, LGR6, LIG3, LINGO1, LIPG, LMOD3, LMTK3, LOXL3, LRATD1, LRG1, LRP1B, LRP6, LRRC30, LRRC4, LRRN1, LRRN2, LRWD1, LSM6, LTV1, LY6E, LYPLAL1, MACROD1, MAFF, MAMDC4, MAN2A2, MANBA, MANSC1, MAP1LC3B, MAP3K9, MAPK8IP1, MAPRE3, MARCHF2, MARCKS, MBTPS2, MCF2L, MCL1, MDH2, MED12L, MEIS3, METTL5, MEX3D, MFGE8, MFNG, MGAT3, MGLL, MICAL1, MICALL2, MKNK1, MKRN3, MLXIP, MMP8, MND1, MOB3B, MOB3C, MOCS1, MPST, MPZ, MPZL3, MRAP, MRAP2, MRI1, MRO, MRPL38, MRPL47, MRPL54, MRPL58, MRPS27, MRPS5, MRTFB, MSH5, MTARC1, MTFP1, MTUS1, MTUS2, MUC1, MUSTN1, MXD3, MYADML2, MYCBPAP, MYH1, NAA60, NAT9, NDC80, NDRG4, NEB, NEBL, NEDD1, NEMP1, NENF, NEU2, NEXN, NIPBL, NOL11, NOP10, NOP14, NOS3, NOSTRIN, NPY1R, NR2F6, NRG1, NTN1, NUDT12, NUDT16, NUDT5, NUF2, NUP160, NUSAP1, NVL, NXF3, OLFML2B, OMD, OPALIN, OPRL1, OPTN, ORM1, OSR2, OTX1, P3H2, P4HTM, PABPC1, PACSIN1, PAK3, PALMD, PAPLN, PASK, PATJ, PAX6, PBRM1, PCBD1, PCDH20, PCDHGC3, PCK1, PCMT1, PCMTD1, PCYOX1L, PDE4D, PDK3, PDLIM3, PDRG1, PDS5A, PECR, PEG10, PER2, PES1, PGF, PGM1, PGP, PHACTR4, PHETA2, PHF19, PHF5A, PHLDB1, PHYH, PICK1, PIGA, PIK3R1, PITPNM3, PITX1, PLA2G12A, PLA2R1, PLAG1, PLAGL1, PLCD1, PLEKHG6, PLEKHM1, PLP2, PLPP3, PLS1, PLXNA1, PLXND1, POLA2, POLR1C, POLR1E, POLR2K, POLR3G, POM121, PON2, PORCN, PPA1, PPIE, PPM1J, PPP1R18, PPP1R1A, PPP1R1B, PPP2R1A, PPP6R2, PRDM8, PRDX5, PREP, PRKAA1, PRKAR2B, PRKCA, PROM1, PRPF8, PRPSAP2, PRR11, PRRG1, PRSS16, PSME3, PSPH, PTCH1, PTCHD1, PTS, PTX3, PUS7L, PYCR2, QSOX2, RAB15, RAB19, RAB37, RAB40B, RABGGTB, RANBP1, RANGAP1, RAPGEF3, RAPGEF5, RARB, RASD1, RASD2, RASGRP2, RASIP1, RASL11B, RAVER2, RBBP4, RBM14, RBM20, RELB, RETN, RFC3, RFX2, RFXAP, RGS9, RHOV, RICTOR, RLBP1, RND2, RNF126, RNF128, RPAP3, RPL39L, RPL5, RPS18, RPS19BP1, RPS5, RPS6, RRP8, RRS1, RTL3, RXFP3, SACS, SAMD3, SC5D, SCAND1, SCML2, SCUBE2, SEC31B, SELENBP1, SELENOI, SEMA6D, SENP1, SEPTIN3, SERPINI1, SF3A1, SF3A2, SF3A3, SF3B3, SFXN2, SGO2, SH3BP4, SH3RF2, SHANK1, SHF, SHISA6, SIDT2, SINHCAF, SIPA1L2, SLAMF6, SLC16A8, SLC17A5, SLC23A2, SLC25A3, SLC25A34, SLC25A35, SLC25A42, SLC27A3, SLC35D2, SLC38A2, SLC39A14, SLC39A4, SLC46A3, SLC49A4, SLC5A11, SLC66A1, SLC66A2, SLFN12, SLITRK1, SLITRK6, SLN, SMAD9, SMAGP, SMARCA1, SMARCC1, SMPD3, SMTNL1, SNRPA1, SNX22, SOX10, SOX18, SP6, SPAG5, SPIC, SPNS2, SPRN, SPSB1, SRCIN1, SRFBP1, SSX2IP, ST6GALNAC2, ST6GALNAC5, ST6GALNAC6, ST8SIA1, ST8SIA2, STAC, STARD5, STAT2, STBD1, STK36, STMN2, STRAP, STXBP6, STYK1, SUCLG2, SUPT16H, SYNCRIP, SYNJ1, SYNPO2L, SYT11, SYT17, SYTL3, TARBP2, TBC1D30, TBX3, TCOF1, TCTN3, TDP1, TEP1, TES, TFDP1, TGFB3, TGM1, THBS1, THSD1, TIMD4, TIMELESS, TIMM9, TLCD1, TLCD2, TLCD5, TM7SF3, TMC3, TMEM100, TMEM132C, TMEM144, TMEM150B, TMEM163, TMEM171, TMEM176B, TMEM179, TMEM233, TMEM26, TMEM38A, TMEM45B, TMEM47, TMEM74, TMSB15A, TNC, TNFAIP6, TNFSF13, TNFSF18, TNNC1, TNNT1, TOM1L1, TOMM5, TONSL, TOPBP1, TPD52, TPX2, TRAK1, TRIM28, TRIM54, TRIM59, TRNAU1AP, TRNT1, TRPC4, TSLP, TSPAN2, TSPAN6, TSPAN7, TSPAN8, TSPOAP1, TSR2, TTC27, TTC38, TTLL12, TUB, TUBB3, TULP4, TWIST1, TXN, TXNRD1, TYRO3, U2AF1, UBAP2, UBE3A, UBE3C, UBR5, UBXN10, UBXN11, UBXN2B, UCP3, UNC119, UNC13A, UNC5A, URB1, USP10, USP20, USP31, USP34, USP6NL, UST, VAT1, VBP1, VCAN, VDR, VIPR1, VTN, WDR43, WDR81, WFDC3, WNT10A, XIRP2, XPO1, XRCC2, YBX1, YBX3, YRDC, YWHAZ, ZBED3, ZBED6, ZBTB16, ZBTB32, ZDHHC24, ZFHX2, ZXDA

Column: 12885_2016_2597_MOESM11_ESM.xlsx-Table_S12B-Unnamed_1
Genes (215): ABCC9, ABRA, ACY3, ADAM22, ADAM33, ADAMTS4, ADCYAP1R1, ADH7, ALAS2, ALOX5, ALX4, AR, ASB14, ASPA, ATP10A, BCL6B, BDH2, BDKRB2, BMAL1, BMP5, BNC1, BTBD17, C1QTNF12, C1QTNF7, C6, CACNG6, CAVIN4, CCDC152, CCDC24, CCDC40, CCL24, CD2, CDSN, CHCHD6, CHGA, CLCN1, CLDN5, CLEC1A, CLU, CMTR2, CNKSR1, COLQ, CRYBG2, CTTNBP2, CXCL13, CYB5A, CYP2E1, CYTL1, DCC, DCSTAMP, DDAH2, DISC1, DLK1, DNAJC6, DUOX2, DUSP23, EDNRB, EFNA4, ENTREP1, ERG, FABP5, FAM110D, FAM124A, FAM131A, FAM167A, FBXL2, FBXL7, FBXO48, FCRL6, FGF13, FGF14, FHIP1A, FLT3, FOSB, FOXA1, GABRA3, GAD1, GALNT5, GALNT9, GAPT, GLDC, GPR88, GRIA1, GRIK2, GSTA4, H2AC6, H4C8, HEY1, HLF, HNMT, HOXA1, HOXB9, HOXD9, HP, HRCT1, HS3ST1, HSF4, HTR7, ID4, IL10, IL12B, INHBA, INPP5J, IRX1, ITGAD, IYD, KANK4, KBTBD12, KCNA2, KCNN3, KCNQ4, KLHL38, KRT16, LCN2, LIPG, LMOD3, LMTK3, LRATD1, LRRC30, LRRN1, LRRN2, MACROD1, MAMDC4, MKRN3, MPZL3, MRAP, MRAP2, MTFP1, MUSTN1, MYADML2, MYCBPAP, MYH1, NDC80, NEBL, NEU2, NEXN, NOSTRIN, NPY1R, NR2F6, NUDT12, OMD, OPALIN, OTX1, P3H2, P4HTM, PACSIN1, PALMD, PCDH20, PDLIM3, PECR, PEG10, PER2, PITPNM3, PLEKHG6, PLS1, PORCN, PPP1R1A, PPP1R1B, PRDM8, PROM1, PRRG1, PRSS16, PTCHD1, PTX3, RAB15, RAB40B, RAPGEF5, RARB, RASD1, RASD2, RAVER2, RBM20, RFX2, RGS9, RNF128, RTL3, RXFP3, SACS, SCUBE2, SELENBP1, SEPTIN3, SGO2, SH3RF2, SMPD3, SMTNL1, ST6GALNAC2, ST6GALNAC5, ST8SIA1, STAC, STBD1, STMN2, STXBP6, STYK1, SYNPO2L, TGM1, THSD1, TMEM100, TMEM132C, TMEM150B, TMEM163, TMEM179, TMEM233, TMEM26, TMEM38A, TMEM47, TMSB15A, TNNC1, TNNT1, TOM1L1, TRIM54, TSPAN8, TSPOAP1, UNC5A, WFDC3, XIRP2

Column: 12885_2016_2597_MOESM11_ESM.xlsx-Table_S12C-Unnamed_1
Genes (144): ABCC9, ABCD2, ADAM33, ADAMDEC1, ADH1A, ALAS2, ALDH1A1, ANGPTL1, ANKRD23, ANO1, ANPEP, ATP2A1, ATP6V0D2, BLNK, CACNA1A, CACNA1S, CAMK2A, CAP2, CASQ1, CD200R1, CD300LG, CD36, CDKN1C, CILP, CKM, CLCN1, CLEC10A, CLEC3B, CLEC7A, CLU, CMYA5, COL6A5, COL6A6, COX6A2, CPEB1, CPXM2, CRABP2, CXCL11, CYP2E1, CYP4B1, CYS1, DBP, DCSTAMP, DKK2, DMPK, DPEP1, DPT, ECM2, EEF1A2, ELK4, ENGASE, ENO3, EPDR1, F7, FBLN7, FMO1, FMOD, FSD2, FXYD1, GDF10, GSTM1, GSTT1, GSTT2, HJV, HRC, IGFBP5, IL7R, ITGBL1, JPH2, JSRP1, KCNJ11, KCNJ8, KERA, KLHL31, LDB3, LIPG, LMOD3, LPL, LRRN4CL, MGP, MMP12, MMP27, MRAP2, MYBPC2, MYBPH, MYH4, MYL1, MYL11, MYLK4, MYO18B, MYOM2, MYOZ1, MYOZ3, MYPN, NEXN, NR2F6, NRAP, NTRK2, OBSCN, OGN, OLFML1, PCSK1N, PENK, PER2, PER3, PFKM, PGAM2, PI16, PLA2G2D, PRKAG3, PRRG3, PVALB, PYGM, RASD2, RCAN2, RGS1, RYR1, SCN4B, SERPINE1, SFRP4, SH3BGR, SIK1, SLC2A4, SLC43A3, SLC4A4, SLC6A7, SLC7A2, SLCO2B1, SMYD1, SULT1A1, SYNPO2L, SYPL2, TEF, THBS4, TMEM154, TMEM38A, TNMD, TNNC2, TNNI2, TNNT3, TNXB, TRDN, TTN, XIRP2

Column: 12885_2016_2597_MOESM11_ESM.xlsx-Table_S12D-Unnamed_1
Genes (12): ABRA, ALAS2, CLCN1, DCSTAMP, LMOD3, MYH1, PDLIM3, PER2, SMPD3, SYNPO2L, TNNT1, XIRP2

Column: 12885_2016_2597_MOESM9_ESM.xlsx-Table_S10A-Unnamed_1
Genes (1353): A2M, A4GALT, ABCA1, ABCA9, ABCC3, ABCC5, ABCD2, ABCG1, ABHD12, ABI3, ABI3BP, ABLIM1, ABR, ACAP1, ACE, ACKR3, ACOT11, ACOX3, ACP2, ACP5, ACSBG1, ACSL1, ACVRL1, ADAM11, ADAM8, ADAMDEC1, ADAMTS15, ADAMTS2, ADAMTS5, ADAMTSL1, ADAMTSL4, ADAMTSL5, ADAP1, ADAP2, ADCY7, ADGRA2, ADGRD1, ADGRE1, ADGRG1, ADGRG3, ADGRG5, ADGRL2, ADORA2B, AEBP1, AFAP1, AFF3, AGAP2, AGTRAP, AHR, AIF1, AK1, AKAP6, AKNA, ALCAM, ALDH1A1, ALDH1B1, ALDH1L1, ALDH3B1, ALOX5AP, ALPK1, ALS2CL, AMDHD2, AMPD3, AMZ1, ANGPT1, ANGPT4, ANGPTL4, ANK1, ANPEP, ANTXR1, ANTXR2, ANXA11, ANXA3, ANXA5, AOAH, AOC3, AOX1, APBA1, APOBEC1, APOBR, APOC2, APOD, APOE, APOL6, ARAP1, ARG2, ARHGAP22, ARHGAP24, ARHGAP25, ARHGAP27, ARHGAP29, ARHGAP4, ARHGAP42, ARHGAP45, ARHGAP9, ARHGDIB, ARHGEF3, ARHGEF5, ARHGEF6, ARID3A, ARL11, ARL4C, ARL5C, ARMC7, ARRB2, ARRDC4, ARSG, ARSI, ART3, ASAH2, ASPN, ASS1, ATF3, ATP11A, ATP13A2, ATP1A3, ATP2A3, ATP2B4, ATP6V0D2, ATP8B1, ATP8B4, ATXN1, B2M, B3GALNT1, B3GNT3, B3GNT8, B4GALNT1, B4GALT1, B4GALT5, B4GALT7, BATF, BATF3, BCAR3, BCL11A, BCL2L11, BCL3, BCL6, BFSP1, BGN, BHLHE41, BICC1, BIRC3, BLNK, BMPER, BNC2, BST1, BTG1, BTK, BTLA, C1QA, C1QB, C1QC, C1QTNF1, C1QTNF2, C1QTNF3, C1S, C2, C3, C3AR1, C4B, C5AR1, CACNA1D, CACNA2D1, CALHM2, CALHM5, CALHM6, CAMK1D, CAMK2A, CAMK2B, CARD10, CARD11, CARD9, CASP1, CASP12, CAVIN2, CBFA2T3, CBLB, CBR1, CBR3, CCBE1, CCDC102A, CCDC125, CCDC80, CCDC88B, CCL11, CCL2, CCL3, CCL4, CCL5, CCL7, CCL8, CCN4, CCN5, CCNG1, CCR1, CCR2, CCR5, CCR9, CCRL2, CD177, CD180, CD200, CD200R1, CD22, CD24, CD244, CD247, CD248, CD274, CD28, CD300A, CD300LB, CD300LD, CD300LF, CD302, CD33, CD34, CD36, CD37, CD38, CD4, CD40, CD48, CD52, CD53, CD55, CD68, CD69, CD7, CD72, CD74, CD79B, CD80, CD83, CD84, CD86, CD96, CDC42EP2, CDC42EP3, CDH11, CDKN1A, CDS1, CDYL2, CEACAM1, CEACAM16, CEBPA, CEBPD, CERK, CFB, CFH, CFP, CGNL1, CHD3, CHST15, CIB2, CIITA, CILP, CLCF1, CLEC10A, CLEC11A, CLEC12A, CLEC1B, CLEC2D, CLEC3B, CLEC4D, CLEC4E, CLEC5A, CLEC6A, CLEC7A, CLEC9A, CLIC5, CLIP1, CLIP4, CMKLR1, CMTM3, CMTM7, CNDP2, CNR2, COL14A1, COL1A1, COL1A2, COL22A1, COL23A1, COL3A1, COL5A1, COL5A2, COL6A1, COL6A2, COL6A3, COL6A5, COL8A1, COLEC12, CORO1A, CORO1B, CORO2A, CORO2B, CORO7, COTL1, COXFA4L2, CP, CPEB1, CPT1A, CPXM1, CRABP2, CREB3L1, CREG1, CRIM1, CRIP1, CRLF2, CRYAB, CSF1, CSF1R, CSF2RA, CSF2RB, CSF3R, CSGALNACT1, CSN3, CST3, CST7, CTSA, CTSB, CTSC, CTSD, CTSE, CTSF, CTSH, CTSK, CTSL, CTSO, CTSS, CTSW, CTSZ, CUX1, CX3CL1, CX3CR1, CXCL11, CXCL12, CXCL16, CXCL9, CXCR3, CXCR4, CYB561A3, CYBA, CYBB, CYGB, CYP1B1, CYP27A1, CYP7B1, CYRIA, CYS1, CYSLTR1, CYTH4, CYTIP, DAB2, DAGLB, DAPK1, DAPP1, DBP, DCLK1, DCN, DCXR, DDIT4L, DDX3Y, DEF6, DENND1C, DHDH, DHRS3, DHRS4, DMD, DNASE1L1, DNASE1L3, DNASE2, DOCK11, DOCK2, DOCK8, DOK2, DOK3, DOP1B, DPEP1, DPEP2, DPP4, DPP7, DPT, DRAM1, DRAM2, DSE, DUOX1, EBF1, EBI3, ECE1, ECM1, ECM2, ECSCR, EDA2R, EDNRA, EEIG1, EEPD1, EFEMP1, EFHD1, EFHD2, EGFR, EHBP1L1, EHD4, EIF4E3, ELF4, ELK3, ELMO1, EMILIN2, EMX2, ENDOD1, ENG, ENGASE, ENTPD1, ENTPD2, EOMES, EPAS1, EPDR1, EPHX1, EVA1B, EVI2A, EVI2B, F10, F11R, F7, FAM20A, FAM20C, FAM53B, FAM78A, FAM78B, FAP, FAS, FASLG, FAT4, FBLIM1, FBLN1, FBLN2, FBLN7, FBN1, FCER1G, FCGR1A, FCGR2B, FCGRT, FCHO1, FERMT3, FES, FGD2, FGD3, FGD4, FGF1, FGF7, FGFR1, FGFR3, FGL2, FGR, FHDC1, FHL2, FIGNL2, FLI1, FLRT2, FMN1, FMNL1, FMO1, FMO5, FMOD, FN1, FNDC1, FOLR2, FPR2, FRMD4B, FSTL1, FTH1, FUCA1, FUCA2, FUT4, FUT7, FXYD1, FXYD5, FXYD6, FYB1, FZD7, GAB2, GADD45B, GALC, GALM, GALNS, GALNT15, GALNT16, GALNT17, GALNT6, GAS1, GAS6, GASK1B, GBA1, GBGT1, GBP1, GBP4, GCH1, GCNT1, GDA, GDF10, GEM, GFRA2, GGT5, GHR, GIMAP4, GIMAP6, GIMAP7, GIMAP8, GJA1, GLA, GLB1L, GLIPR1, GLIPR2, GLRX, GLT8D2, GM2A, GMFG, GMIP, GNA15, GNAI2, GNG2, GNGT2, GNS, GPC1, GPC3, GPC4, GPR132, GPR137B, GPR157, GPR160, GPR18, GPR183, GPR34, GPR35, GPR65, GPR68, GPSM3, GPX3, GPX8, GRAP, GRAP2, GRB10, GREM2, GRIA3, GRK2, GRK3, GRN, GSDMD, GSN, GSTM1, GSTM2, GSTT2, GXYLT2, GYPC, GZMA, GZMB, H1-2, H6PD, HACD4, HAVCR2, HCFC1R1, HCK, HCLS1, HCST, HDGFL3, HES1, HEXB, HFE, HGF, HHEX, HIC1, HIVEP3, HK3, HLX, HMCN1, HMOX1, HMOX2, HOPX, HOXB4, HPCAL1, HPGDS, HPSE, HSD11B1, HSD17B11, HSPA12A, HSPB8, HTR2B, HTRA1, HTRA3, HTRA4, HVCN1, HYAL1, ICAM1, ICOSLG, ID2, IER5, IFI30, IFI44, IFIT2, IFIT3, IFITM1, IFNAR2, IFNGR2, IGF1, IGF2R, IGFBP4, IGFBP5, IGFBP6, IGFBP7, IGSF3, IGSF6, IKBKE, IKZF1, IKZF3, IL10RA, IL10RB, IL11, IL12RB1, IL16, IL18, IL18BP, IL1A, IL1B, IL1R1, IL1RN, IL21R, IL27, IL2RB, IL2RG, IL33, IL33R, IL36R, IL3RA, IL4R, IL6R, IL6ST, IL7R, INHBB, INPP5D, IQSEC1, IRAK2, IRAK3, IRF2BP2, IRF4, IRF5, IRF7, IRF8, ISLR, ISYNA1, ITGA11, ITGA7, ITGA9, ITGAL, ITGAM, ITGAX, ITGB2, ITGB5, ITGB7, ITGBL1, ITK, ITM2B, ITM2C, ITPRIPL2, JAG1, JAK3, JAML, JPH2, KALRN, KANK2, KAZN, KCNJ15, KCNK6, KCTD12, KDM5D, KHK, KIF1A, KIF26B, KIF9, KLF2, KLF4, KLHL6, KLRD1, KLRK1, LAG3, LAIR1, LAMA2, LAMA5, LAMB1, LAMB2, LAMC2, LAMP1, LAPTM5, LAT2, LAYN, LBP, LCP1, LCP2, LDAF1, LDLRAP1, LFNG, LGALS3BP, LGI4, LGMN, LIF, LIFR, LILRA6, LILRB3, LILRB4, LIMCH1, LIMD2, LIPA, LIPE, LITAF, LMO2, LONRF3, LOX, LOXL1, LOXL2, LPAR1, LPCAT2, LPL, LPXN, LRCH1, LRIG1, LRP1, LRP3, LRP5, LRRC17, LRRC25, LRRC32, LRRK1, LRRN4CL, LSP1, LSR, LST1, LTB, LTBP2, LTC4S, LUM, LY6S, LY86, LY9, LY96, LYL1, LYN, LYNX1, MAB21L3, MAF, MAFB, MAMDC2, MAN1C1, MAN2B1, MAN2B2, MAP3K8, MAPDA, MAPKAPK3, MARCHF1, MCOLN2, MDFIC, MDK, MEF2C, MEFV, MERTK, METRNL, METTL27, MFAP4, MFAP5, MGAT5, MGMT, MGST1, MICAL2, MITF, MMP11, MMP12, MMP13, MMP14, MMP19, MMP2, MMP25, MMP27, MMP28, MMP3, MMRN2, MN1, MNDA, MOCOS, MORC3, MPEG1, MPPE1, MR1, MRC1, MRC2, MRGPRE, MRGPRF, MS4A7, MSR1, MSRB1, MST1R, MX1, MXRA8, MYD88, MYLIP, MYO1B, MYO1D, MYO1E, MYO1F, MYO1G, MYOF, N4BP2L1, NAAA, NAALAD2, NABP1, NAGK, NAGPA, NAPSA, NBEAL2, NBL1, NCEH1, NCF1, NCF2, NCF4, NCKAP1L, NCR1, NDN, NDRG1, NECAP2, NECTIN1, NECTIN4, NEK6, NEURL3, NFAM1, NFASC, NFATC1, NFATC2, NFATC4, NFE2L2, NFKBIA, NFKBID, NFKBIE, NGFR, NIBAN1, NIBAN2, NID1, NINJ1, NKG7, NLRC3, NLRC4, NLRP3, NLRX1, NNMT, NOD2, NOS2, NOTCH2, NOTCH4, NOX4, NPC2, NPL, NPPB, NR1D1, NR1H3, NR2F2, NRP1, NRP2, NRROS, NSG1, NTN4, NTNG2, NTPCR, NUAK2, NUCB2, NUDT7, NUPR1, NWD1, OAF, OASL, OGN, OLFM1, OLFML1, OLR1, OSBPL3, OSBPL5, OSGIN1, OSMR, OSTF1, OTULINL, P2RX4, P2RY12, P2RY13, P2RY14, P2RY6, P4HA3, PALM2AKAP2, PAMR1, PANX1, PAOX, PAPPA, PARP14, PARP8, PARVG, PBXIP1, PCDH1, PCDH19, PCP4L1, PCSK5, PDCD1LG2, PDE1B, PDE3B, PDGFB, PDGFC, PDGFRB, PDGFRL, PDK2, PDLIM2, PDLIM4, PDPN, PDZRN3, PEAR1, PENK, PF4, PFKFB4, PGLYRP1, PHF11, PHLDB2, PHYHD1, PI16, PI4K2A, PIK3AP1, PIK3CD, PIK3CG, PIK3R3, PIK3R5, PIK3R6, PILRA, PIM1, PIP4K2A, PITPNC1, PKDCC, PKIB, PLA1A, PLA2G15, PLA2G2D, PLA2G4A, PLA2G7, PLAAT3, PLAC8, PLAU, PLBD1, PLCB2, PLCE1, PLCG2, PLCL2, PLD3, PLD4, PLEK, PLEKHA4, PLEKHB2, PLEKHG1, PLEKHM2, PLEKHM3, PLEKHO2, PLIN2, PLTP, PLXDC1, PLXDC2, PLXNA4, PLXNC1, PMAIP1, PMP22, PNPLA7, PODN, POLD4, PON3, POSTN, POU2F2, PPARG, PPFIA4, PPP1R3B, PPP1R3D, PRDM1, PRELP, PRF1, PRKCB, PRKCD, PRKCH, PROCR, PRR13, PRR5L, PRRG3, PRSS23, PSAP, PSD2, PSD4, PSEN2, PSTPIP1, PTAFR, PTGER2, PTGER4, PTGES, PTGFRN, PTGIR, PTGIS, PTGR2, PTK2B, PTPN18, PTPN22, PTPN6, PTPN7, PTPRC, PTPRCAP, PTPRE, PTPRJ, PTPRO, PYCARD, PYHIN1, RAB11FIP1, RAB11FIP5, RAB20, RAB27A, RAB29, RAB32, RAB3IL1, RAB43, RAB8B, RAC2, RAP1GAP2, RARRES2, RASA4, RASAL3, RASGEF1B, RASGRF2, RASGRP1, RASGRP4, RASSF2, RASSF4, RASSF5, RBM47, RBMS3, RBP1, RCSD1, RFTN1, RGL1, RGS1, RGS10, RGS14, RGS16, RGS2, RHBDF2, RHOB, RHOF, RHOG, RHOH, RILPL2, RIN2, RIN3, RINL, RNASE4, RNASE6, RNASEL, RND3, RNF144B, RNF150, RNF166, RNF180, ROR2, RPS6KA1, RPS6KA2, RTL6, RUNX1, RUNX2, RUNX3, RXRA, S100A11, S100A4, S1PR4, SACK1F, SAMSN1, SASH3, SAT1, SCARA3, SCARA5, SCARB2, SCARF1, SCARF2, SCN1B, SCN7A, SDC1, SDC3, SDC4, SDK1, SEL1L3, SELENOP, SELL, SELPLG, SEMA3B, SEMA3C, SEMA3G, SEMA4A, SEMA4D, SEMA4F, SERINC3, SERPINB8, SERPINB9, SERPINE2, SERPINF1, SERPING1, SETBP1, SFN, SFRP1, SFRP2, SGK3, SGSH, SH2B2, SH2D2A, SH2D3C, SH3BGRL, SH3BGRL3, SH3BP2, SH3BP5, SH3TC1, SHC2, SHISA5, SIAE, SIGLEC1, SIGLEC5, SIK1, SIPA1, SIRPA, SKAP1, SKI, SLA, SLA2, SLAMF7, SLAMF8, SLAMF9, SLC11A1, SLC14A1, SLC15A3, SLC16A10, SLC25A45, SLC28A2, SLC29A3, SLC2A10, SLC2A4, SLC2A6, SLC2A9, SLC30A1, SLC31A2, SLC36A1, SLC36A2, SLC37A2, SLC38A12, SLC39A8, SLC40A1, SLC41A3, SLC43A2, SLC43A3, SLC66A3, SLC6A7, SLC7A2, SLC7A7, SLC7A8, SLC8A1, SLC8B1, SLC9A1, SLC9A4, SLC9A7, SLC9A9, SLCO2B1, SLCO3A1, SLCO4A1, SLFN5, SLIT2, SLIT3, SMAD3, SMOC2, SMPDL3A, SNAPC5, SNCG, SNED1, SNTA1, SNX20, SOD3, SORBS2, SORCS2, SOX13, SP100, SP110, SP140, SPARC, SPEG, SPI1, SPIB, SPINT2, SPN, SPON1, SPP1, SQOR, SRGAP3, SRGN, SRPX, SRPX2, SSH3, ST3GAL1, ST6GAL1, ST8SIA4, STAB1, STAB2, STAT5A, STEAP3, STK17B, STOM, STOML1, STON2, SULF1, SULT1A1, SUMF1, SUSD3, SVEP1, SVIL, SYK, SYNPO2, TACC1, TAGAP, TBC1D10C, TBC1D2, TBC1D2B, TBC1D8, TBC1D9, TBKBP1, TBXAS1, TCIRG1, TCN2, TEC, TENT5A, TENT5C, TEX14, TFEC, TFPI2, TGFB1, TGFBI, TGFBR2, TGFBR3, TGM2, THBD, THBS2, THBS3, THBS4, THRB, THY1, TICAM2, TIFA, TIFAB, TIMP2, TIMP3, TIPE2, TLR1, TLR2, TLR6, TLR7, TLR8, TLR9, TM4SF1, TM4SF19, TM6SF1, TMEM106A, TMEM119, TMEM140, TMEM150A, TMEM154, TMEM219, TMEM229B, TMEM37, TMEM45A, TMEM50B, TMEM51, TMEM86A, TMEM98, TMSB4X, TNF, TNFAIP2, TNFAIP3, TNFRSF11A, TNFRSF14, TNFRSF1B, TNFRSF21, TNFRSF9, TNFSF10, TNFSF12, TNFSF13B, TNFSF15, TNFSF8, TNIP3, TNNT2, TNS1, TNS4, TNXB, TPCN2, TRAF1, TRAF3IP3, TRAF5, TRAFD1, TREM2, TREML2, TREX1, TRIM29, TRPM2, TSKU, TSPAN11, TSPAN17, TSPAN32, TTC12, TTC7A, TTYH2, TUBA4A, TUSC1, TXK, TXNIP, TYROBP, UAP1L1, UBA7, UCP2, UNC13D, UNC93B1, UPP1, USP35, UTY, VAMP5, VAMP8, VASN, VAV1, VCAM1, VEGFC, VEGFD, VGLL3, VWA5A, VWF, WAS, WDFY4, WFS1, XDH, YPEL5, ZAP70, ZBTB4, ZC3H12A, ZC3H12D, ZC3H6, ZCCHC24, ZDHHC18, ZFP36, ZFP36L1, ZFP36L2, ZMYND15, ZNFX1

Column: 12885_2016_2597_MOESM9_ESM.xlsx-Table_S10B-Unnamed_1
Genes (561): AATF, ABCB6, ABCB7, ABCB8, ACAT2, ACSL3, ADAMTS20, ADK, ADRA1B, AGK, AHCY, AHI1, AKAP12, ALDOC, ALG10B, ALG6, ALYREF, AMMECR1, AMPH, ANKLE1, ANKRD26, ANKRD28, ANKS1B, ANP32B, ANP32E, ARHGAP33, ARHGAP35, ARMCX2, ARMCX4, ARPC1A, ASNS, ASRGL1, ASXL3, ATAD2, ATAD3A, ATAD5, ATCAY, ATG9B, ATP5MC2, B3GALT1, B4GALNT4, BAG2, BAHCC1, BANF1, BBS12, BCAN, BCAS1, BCAT1, BCL7A, BDH1, BEND4, BEX1, BEX2, BEX4, BICD1, BPGM, BRCA2, BRDT, BRIX1, BRSK2, BUB1, BYSL, BZW2, C1QBP, C1QL1, CAD, CAMSAP2, CASKIN1, CAV2, CBS, CBX5, CCNA2, CCNE2, CCT2, CCT3, CCT5, CDC6, CDC7, CDCA7, CDH18, CDK16, CDK2AP1, CDK4, CDT1, CENPM, CENPP, CENPV, CENPW, CEP68, CHD7, CHEK1, CHN2, CHST3, CHTF18, CLDN11, CNMD, CNOT6, CNP, CNTN1, COL11A1, COL11A2, COL9A1, COL9A2, COL9A3, CR2, CRY1, CSPG5, CSTF2, CTDSPL, CTNNAL1, CXADR, CYFIP2, CYP51A1, DCTPP1, DDR1, DDX11, DDX25, DDX59, DEPDC1, DEPDC1B, DEPDC7, DGKQ, DHCR24, DHCR7, DHFR, DHRS13, DIS3, DKC1, DLL3, DMRTA1, DNAJC21, DOK7, DPF1, DROSHA, DSCC1, DTD1, DTNB, DUT, DYNLL1, E2F7, E2F8, EBNA1BP2, EEF1E1, EEF2, EFS, EIF3D, EIF3E, EIF3I, EIF3L, ELAC2, ELAVL2, ELOVL4, ELOVL6, ELOVL7, ELP4, EML5, EPHX4, EPRS1, EPS8, EXOSC7, FA2H, FADS2, FAM13C, FAM171A1, FAM181B, FAM185A, FANCB, FANCI, FASN, FBL, FDFT1, FDPS, FGFRL1, FIP1L1, FKBP3, FKBP4, FNDC4, FOXRED2, FRY, FSCN1, GALE, GALK1, GAR1, GATM, GCAT, GJB1, GLS2, GLT1D1, GNAO1, GPAT2, GPR17, GPRASP2, GPRASP3, GRIK3, GSTCD, GUF1, H1-0, H1-10, HACD1, HDAC2, HEATR3, HES3, HGH1, HINT1, HIRIP3, HMGB1, HMGB2, HMGB3, HMGCR, HMGN2, HMGN3, HMGN5, HNRNPA1, HOOK1, HSD17B7, HSP90AB1, HSPD1, HSPH1, ICA1, IDI1, IFT27, IGF2BP3, IGSF9B, ILF2, IMPDH2, ING3, INSIG1, IPO7, ITPR2, JMJD1C, JOSD2, KANK1, KBTBD8, KCNIP3, KIF14, KIF15, KIF21A, KIZ, KLF5, KLHL13, KLHL2, KRT8, KTI12, KY, LANCL2, LARP4, LDLR, LGI3, LHFPL3, LHFPL4, LIG1, LIMS2, LINGO3, LMBRD2, LMNB1, LMNB2, LMTK1, LPCAT4, LRP8, LRR1, LRRTM2, LSM2, LSM7, LSS, LYAR, MAG, MARCHF9, MCM10, MCM2, MCM5, MCM6, MCM7, MCM8, MCRS1, MCTP2, MDGA2, MDN1, MECR, MED30, METRN, MFSD2A, MIGA1, MKI67, MMP15, MMP16, MOG, MORC4, MPHOSPH9, MPP7, MPPED2, MRTO4, MSMO1, MTG1, MTHFD1, MTHFD1L, MVD, MYC, MYEF2, MYO16, MYO5B, MYO7B, MYT1, N4BP2, NAA10, NACAD, NAF1, NALCN, NANOS1, NAP1L1, NASP, NAV3, NCAM2, NCAPD2, NEIL3, NFE2L3, NHSL1, NKX2-2, NLE1, NME1, NME6, NOA1, NOB1, NOLC1, NONO, NOP16, NOP56, NOP58, NOVA1, NPM1, NPM3, NRM, NSDHL, NT5C3B, NT5DC2, NUCLEOLIN, NUDCD1, NUDT21, NUP107, NUP188, NUP210, NUP37, NUP43, NUP85, OLIG1, OLIG2, OMG, OPCML, ORC1, ORC6, OSBP2, OTOF, PA2G4, PABPC4, PAFAH1B3, PANK3, PAPSS1, PARP1, PBK, PCBP4, PCDH10, PCDH15, PCDH17, PCGF6, PCLO, PCMTD2, PCYT2, PDSS1, PDXP, PDZRN4, PFAS, PHLDA2, PIEZO2, PIM3, PIMREG, PKNOX2, PKP2, PLA2G2F, PLEKHA7, PLEKHB1, PLEKHH1, PLLP, PLP1, PLPP2, PLXNB3, PMS1, PNMA3, PNMA5, POLA1, POLD2, POLE, POLQ, POLR1B, POLR2F, POLR2L, POLR3K, POP1, POP5, POU3F2, PPAT, PPFIA2, PPM1E, PPP1R14B, PPP1R16B, PPP2R2B, PRIM1, PRKAA2, PRKCQ, PRMT1, PRMT5, PRMT7, PRUNE1, PSAT1, PSMC3IP, PSTPIP2, PTMA, PTPN14, PTPRZ1, PUS7, RAB39B, RAD1, RAD21, RAD51C, RALGPS1, RAP1GAP, RARS1, RASAL2, RCOR2, RECQL4, REPS2, REV3L, RFC4, RFFL, RHOBTB3, RIF1, RNF144A, RNF183, RPF2, RPL10, RPL8, RPS12, RPS2, RPS26, RPS6KA6, RRAGB, RRP15, RTKN, RTKN2, RUVBL2, SALL3, SCFD2, SCRG1, SCRIB, SEC16B, SEMA3D, SEMA4G, SEPTIN11, SERBP1, SERINC5, SFMBT2, SH3TC2, SHC3, SHISA7, SHMT1, SHMT2, SKP2, SLC19A1, SLC1A1, SLC25A23, SLC2A1, SLC47A1, SLC5A1, SLC5A8, SLC6A15, SLC7A1, SLC7A5, SLITRK3, SLITRK5, SMARCD1, SMOC1, SNCAIP, SNRPF, SNX25, SOX2, SOX6, SOX8, SPC24, SPIN4, SQLE, SREBF2, SRM, SRPK3, STARD4, STK32A, SUV39H2, SYT14, SYTL2, TAF5, TAFA4, TANGO6, TARS3, TCF12, TDRKH, TET1, TFAP4, TFCP2L1, TGFA, THOP1, TIMCC, TIMM50, TIPIN, TLCD3A, TMEFF1, TMEFF2, TMEM278, TMEM63B, TMEM97, TMPO, TNR, TPPP, TRAF4, TRIB2, TRIB3, TRO, TSPAN4, TSSC4, TTC21B, TUBB2B, TUBB4A, TUBE1, TUBG1, TYMS, UCHL1, UGDH, UHRF1, UNG, URM1, USP1, USP44, USP54, UTP14C, UTP20, WASF1, WASF3, WDHD1, WDR46, WDR54, WDR76, WNK4, WNT4, WSCD1, WWC1, XKR5, XPOT, XRCC5, XRCC6, ZBED4, ZBTB12, ZDHHC2, ZIC2, ZIK1, ZSWIM5

Column: 12885_2016_2597_MOESM9_ESM.xlsx-Table_S10C-Unnamed_1
Genes (668): ABCA5, ABCA6, ABHD15, ABLIM2, ABLIM3, ABTB3, ACACB, ACKR1, ACTA1, ACTN3, ACVR1C, ADA, ADAMTS12, ADAMTS7, ADAMTSL3, ADCY4, ADCY5, ADGRB2, ADGRF5, ADGRL4, ADH1A, ADORA1, ADRA2A, ADRB2, ADRB3, AGMO, ALPK3, AMPD1, ANGPTL1, ANGPTL7, ANKRD23, ANKRD33B, ANO1, ANO3, ANO5, ANXA8, APLNR, APLP1, APOBEC2, AQP1, AQP2, AQP5, ARAP3, ARHGEF15, ARHGEF19, ARHGEF28, ARNT2, ART1, ASAP3, ASB10, ASB2, ASB5, ATP10D, ATP2A1, AVPI1, BACE2, BASP1, BCAM, BDKRB1, BDNF, BEGAIN, BMF, BMP1, BMP3, BMP6, BMPR1B, BOC, BSCL2, C1QTNF6, C1QTNF9, C4A, C7, CACHD1, CACNA1A, CACNA1E, CACNA1G, CACNA1H, CACNA1S, CACNB1, CACNG1, CADM3, CALML4, CAMK2D, CAMSAP3, CAP2, CAPN3, CAPN5, CARNS1, CASQ1, CAVIN1, CCDC149, CCDC3, CCN2, CD14, CD163, CD300E, CD300LG, CD5L, CD93, CDC42EP4, CDC50B, CDH13, CDKN1C, CDO1, CELF5, CELSR3, CFD, CHD5, CHI3L1, CHRD, CHST1, CHST10, CHST12, CHST7, CKM, CLDN10, CLEC14A, CLEC16A, CLIC6, CLNK, CMYA5, CNGB1, CNR1, CNRIP1, CNTFR, CNTLN, COL15A1, COL27A1, COL4A1, COL4A2, COL6A6, COL8A2, COX6A2, CPEB3, CPXM2, CPZ, CREB3L3, CRIP2, CSDC2, CTHRC1, CTNS, CWC22, CXCL14, CXCL5, CYB561, CYP26B1, CYP4B1, DAB2IP, DACT1, DACT2, DBN1, DES, DHRS7C, DIO3, DISP2, DKK2, DKK3, DLC1, DMPK, DNAJA4, DNAJC4, DNM1, DOC2B, DOCK6, DPP6, DSC2, DSEL, DSP, DUOXA1, DUSP1, DYNLT2B, DYSF, EBF2, EBF3, EDA, EDIL3, EDN1, EEF1A2, EFEMP2, EFNB1, EFNB2, EGFL7, EHD3, EID2, ELN, EMCN, EMP2, ENDOU, ENHO, ENO3, ENOX1, ENPEP, ENPP1, ENPP2, EPHA2, EPHA3, EPHA4, EPHB2, EPHB6, EPHX2, ERMAP, ESAM, EVPL, F13A1, FABP4, FAM110B, FAM114A1, FAM13A, FAM43A, FAM89B, FBXO40, FEZ2, FGD5, FGF10, FGFR2, FIBIN, FKBP7, FLNC, FMO2, FNDC3B, FPR1, FREM1, FSD2, FST, FZD1, FZD6, FZD8, GADD45G, GAL3ST4, GANC, GASK1A, GCNT2, GCSAM, GDPD3, GJA4, GLB1L2, GLI1, GLI2, GLIS2, GLP1R, GNA14, GNAI1, GNAL, GPC2, GPR146, GPR162, GPR27, GPRC5C, GRAMD1C, GRIA4, GRIN2D, GSTM4, GSTT1, GUCY1A1, GUCY1A2, GUCY1B1, GULP1, H2AC25, H4C9, HAL, HDAC7, HDDC3, HEPH, HHATL, HHIPL1, HJV, HOXA9, HOXB3, HOXC10, HOXC4, HOXC5, HOXC6, HOXC8, HOXC9, HPGD, HRC, HRH1, ICAM2, IDO2, IER5L, IGDCC4, IGFN1, IGLON5, IL17RD, IL36G, ILDR2, INHA, IRAG1, ISLR2, ISM1, ITGA2B, ITGB1BP2, ITM2A, JPH1, KANK3, KCNA7, KCNAB1, KCNB1, KCNC1, KCNC4, KCND1, KCNE4, KCNJ11, KCNJ12, KCNJ2, KCNJ8, KCNMA1, KCNN1, KCNS3, KCP, KCTD21, KDR, KERA, KIF26A, KLF15, KLF9, KLHDC7A, KLHDC8B, KLHL31, KLHL41, KLRG1, KRT10, KSR1, LDB2, LDB3, LDHD, LEPR, LGALS12, LGI2, LGR5, LHFPL6, LHX8, LILRA5, LOXL4, LPIN1, LPIN3, LRFN3, LTBP3, MAB21L1, MACROH2A2, MAMSTR, MAOB, MAP2K6, MAP3K14, MARVELD1, MATN4, MCTP1, MDGA1, ME3, MECOM, MEOX1, MEOX2, MFAP2, MGAM, MGP, MGST3, MKX, MMD, MME, MMP9, MSRB3, MSS51, MTERF4, MTHFS, MTMR11, MYBPC2, MYBPC3, MYBPH, MYCT1, MYH11, MYH4, MYH8, MYL1, MYL11, MYL4, MYLK, MYLK2, MYLK4, MYO15A, MYO18B, MYOM1, MYOM2, MYOT, MYOZ1, MYOZ3, MYPN, NAPRT, NCOA3, NDRG2, NEGR1, NEURL1B, NFIX, NFKBIZ, NHSL2, NID2, NIPAL2, NLRP10, NMNAT2, NMNAT3, NOD1, NOTCH3, NPAS2, NPDC1, NPR2, NPR3, NR1I4, NRAP, NRGN, NRXN1, NTF3, NTRK2, NYNRIN, OBSCN, OCEL1, OLFML3, OSR1, P2RX6, P2RY2, P3H3, PALLD, PARM1, PCSK6, PDE1A, PDE2A, PDE5A, PDGFD, PDK4, PECAM1, PELI2, PER3, PGAM2, PHF21B, PHKG1, PI15, PIGV, PIK3IP1, PLA2G4E, PLCL1, PLIN1, PLIN4, PLPP1, PLSCR2, PLSCR4, PLVAP, PM20D1, PMEPA1, PNPLA3, PODXL2, POU3F1, PPP1R3A, PPP1R3C, PRG4, PRICKLE2, PRKAG3, PRKD2, PRKG1, PRND, PRNP, PROKR2, PROS1, PRR16, PRR5, PRR7, PRRG2, PRRT2, PRRX2, PRSS22, PRTN3, PRUNE2, PTCH2, PTGDR, PTGER3, PTGFR, PTGS1, PTH1R, PTN, PTPRB, PTPRD, PTPRK, PTPRM, PVALB, PYGL, PYGM, PYROXD2, QSOX1, RADIL, RAI2, RAPSN, RASGRP3, RBFOX1, RBM24, RBPMS, RCAN2, RCN3, RECK, REG3G, REM1, RET, RFLNB, RFTN2, RGS18, RGS5, RHBDL3, RHOU, RILP, RILPL1, RIPOR3, ROBO1, ROBO4, ROR1, RPL3L, RPS4Y2, RRAD, RRAGD, RSPO3, RTN4RL1, RTN4RL2, RUNX1T1, RYR1, S1PR1, SACK1H, SATB1, SBSN, SCD, SCN2B, SCN3B, SCN4A, SCN4B, SCUBE1, SELP, SEMA6C, SERINC2, SESN1, SFRP4, SGCG, SGMS1, SH3BGR, SH3BGRL2, SH3RF3, SHANK3, SHE, SHPK, SLC10A6, SLC13A3, SLC16A2, SLC16A6, SLC16A9, SLC17A9, SLC22A3, SLC24A3, SLC26A6, SLC39A2, SLC43A1, SLC44A2, SLC46A1, SLC4A4, SLC67A1, SLC67A2, SLC7A10, SLC8A3, SLCO2A1, SLCO5A1, SLIT1, SLPI, SMAD6, SMPX, SMYD1, SNAI1, SNAI2, SNAP29, SOX17, SOX7, SPOCK3, SPON2, SPRR1A, SRL, SSTR2, STAC3, STAP1, STAP2, STARD8, STEAP4, STK38, SUSD2, SVOP, SYNM, SYNPO, SYNPR, SYPL2, SYT15, SYTL4, TACC2, TACR1, TBX15, TBX18, TBX2, TBX21, TCAF2, TCAP, TCEA3, TCTA, TCTN1, TEAD3, TEAD4, TEF, TEK, TGFB1I1, TGFB2, THNSL2, THPO, THSD4, TIE1, TLL1, TLR5, TMEM176A, TMEM178A, TMEM182, TMEM204, TMEM221, TMEM223, TMEM53, TMEM8B, TMOD4, TMTC1, TNFSF4, TNMD, TNNC2, TNNI2, TNNT3, TRARG1, TRDN, TREML4, TRIL, TRIM16, TRIM7, TRIM72, TRNP1, TSC22D3, TSHZ2, TSHZ3, TSPAN18, TTLL7, TTN, TTYH3, TXLNB, UNC13B, UNC45B, UNC5B, UNC5C, USHBP1, USP13, USP2, VSIG4, WFDC1, WIF1, WNT10B, WNT2, WNT9A, XCL1, YPEL3, ZBTB7C, ZBTB8A, ZCCHC3, ZFAND2A, ZFP90, ZFPM1, ZHX2, ZNF423
